Paper: PMC10903679
Source: Rummagene, which extracts columns of genes from supplementary tables. Genes are given as human symbols even where the study used another organism, and not in the table's order.

Column: KCBT_A_2321767_SM2835.docx-1-Unnamed_0
Genes (27): BMP4, CDKN1A, CFB, CLEC3A, DLX2, DYNLRB2, EFEMP1, EIF5, FAM110B, GAPDH, GBP2, GPRIN3, GRIP1, IL6ST, KCNK2, MTDH, MX1, NPNT, PNRC1, QPCT, RAP1A, RNF145, S100A8, S100A9, SLFN5, TIMP3, XYLT1

Column: KCBT_A_2321767_SM2835.docx-2-Name
Genes (6): GAPDH, MTDH, PNRC1, QPCT, RAP1A, XYLT1
